Paper: PMC9421074
Source: Rummagene, which extracts columns of genes from supplementary tables. Genes are given as human symbols even where the study used another organism, and not in the table's order.

Column: Table1.XLS-Sheet1-cuproptosis-related_lncRNAs
Caption: Click here for additional data file
Genes (13): GCSH, PDHB, FDX1, ATP7A, LIAS, SLC31A1, DLD, DBT, DLAT, DLST, LIPT1, PDHA1, ATP7B
